Gene lists read by software from the paper's tables and supplementary files (Rummagene). Names were converted to human gene symbols, whatever the organism studied; row order is not kept.

Genes (363): PRKD1, NFKB1, SF3B1, FGF11, RIT1, FUS, PPARG, WDR76, ACTC1, MAPK1, RNF144A, TRIM25, HNRNPA3, VIRMA, STAG2, UBC, PRKDC, DHPS, OGT, ILF3, ARRB2, TARDBP, AHSA1, FXR2, RNF4, NONO, FBP1, ZFYVE21, ANKRD50, HNRNPH1, COPS5, KIF20A, SIN3A, SMARCA5, MDC1, PSPC1, CDC5L, ZC3H18, HTATSF1, KRT31, CIC, SNRNP70, PPARGC1A, PHB1, RPL23A, ITGA4, TNIP2, ZMYM2, HNRNPA2B1, NAA40, PIK3R1, WDR5, SP3, EGFR, TPR, MCM2, UBE2I, CD2BP2, RC3H1, DUX4, DDX17, NDC80, SNRPA1, TARS1, SSR4, APEX1, H3-4, YLPM1, DCPS, SF3B4, FMR1, DDRGK1, RAD21, AAR2, SRRM1, PRRC2C, CUL4B, FBXW7, UNK, TOPORS, SLFN11, STAU1, DYRK1A, CTTN, GAS7, ZFP36L2, METTL14, RECQL4, LSM14A, NDUFS3, ZNF746, THRAP3, NDN, MDM2, NKX2-1, TAF15, ASB12, SPOP, PLEKHA4, PCBP1, RAB13, RPS19, CDK9, PPP1CA, TSPYL5, CHMP4C, WWOX, SRRM2, IFI16, NR4A2, SNRPD2, CTBP1, EXOSC8, EXOSC2, ZC3HAV1, TIMM9, CPSF7, DDX42, ATXN3, SIRT7, EWSR1, YWHAE, FANCD2, TP53, SMAD5, CDK2, ESR1, FN1, TMEM14B, LAMTOR5, JPT1, SP100, PER2, HNRNPM, KDF1, PHF5A, RPA1, ACAT1, EXOSC5, HNRNPL, ERCC6, SF3A1, CUL7, USP14, ASB3, HUWE1, CEBPA, MYBBP1A, CSNK2A1, FZR1, EP300, NR2C1, SMN1, LARP7, DPH5, RBM14, OBSL1, AGR2, SFN, ARMC12, MKRN1, HECTD1, SMARCA2, SART1, FAM76B, MUS81, U2AF1, HNRNPA1, CARS1, SCARB2, VCAM1, PEG10, MOV10, PRMT5, NUP210, NUPR1, RBMXL1, PSMA3, HDAC1, EIF3F, DIDO1, SMARCC2, CYCS, SND1, RAC1, H4C1, EXOSC10, DHX57, CHMP4B, ALYREF, TADA2A, SREK1, PRKCI, PML, ATG10, UQCRC2, SMARCD1, MEPCE, VRK1, ZNF263, DNAJC19, SRSF5, SLTM, NUFIP2, LMO7, XRCC6, CZIB, RNF123, BRCA1, RBM39, APBB1, YTHDF2, NCOA5, CIT, SRSF3, ZCCHC3, SERBP1, METTL17, BTK, SRSF7, SP1, FHL2, KHDRBS1, SF1, WBP11, DMRTB1, HNRNPD, RIOK1, MATR3, DNAJC21, TSG101, SMARCC1, TOP2B, HEXIM1, CYLD, RBM27, PTP4A3, MAU2, RBM7, PRRC2A, CD81, TCERG1, PAN2, PIN1, HNRNPC, BIRC3, WAPL, PFKM, ORC6, PPIA, SNW1, TIMM23B, VIM, HDAC5, CTNNB1, CHEK2, MMADHC, PTBP1, HDAC2, RNF43, MTHFS, CELF1, UBE2A, SNRPA, PPIL4, INS, HNRNPR, HIP1R, METTL3, BTF3, CHD4, CFAP97, RPA3, TNF, PPP1R10, TNRC6A, TFIP11, SRSF4, WWP2, RIGI, SON, NR2C2, PRPF8, ATP11C, LONP1, ELAVL1, UFL1, ERG, EED, SMC3, DDX21, CRY1, LMNA, EIF5A, C8orf82, PITX3, NTRK1, TSLIG3A, POT1, RPS16, RPA2, GSK3B, TIMM10, UBE2M, PRPF40A, ZNF768, REST, KIF23, COX5A, ASB18, U2AF2, MAB21L2, PARK7, KIF14, AR, NEK4, PIH1D1, TOP1, VTN, PAWR, NUDT21, RBM45, EFTUD2, MCM5, RAD51D, TXN, CD274, KRAS, SYNCRIP, CEP55, RUNX1, LGALS9, RPS6KB2, NXF1, DHX9, BRD4, TRIM37, SF3B3, MYC, CBLL1, SFPQ, TP53BP1, TRIM68, CHD3, AP2M1, WBP4, SLC12A2, PINK1, UTP14A, PRKN, TOMM40, CCNF, UTP20, BIN1, PGK1, CCDC8, FXR1, NR3C1, IGFBP3, PRC1, IMMT, WDR7, STAT6
Column: 41467_2023_38797_MOESM7_ESM.xlsx-4d_BioGRID_RBP-BIOGRID_SFPQ
Caption: proteins were identified, many of which were unknown to complex with LIS1 (Supplementary Data **4a**)  Supplementary Data 4

Genes (312): ITGA4, SF3A2, RPA2, SNRPD2, SNW1, FOXK2, PABPC1, RBM45, RIT1, SNRNP70, HTRA4, GPR156, DDX21, CRNKL1, CUL3, KRAS, STAG2, PRP4K, DNAAF10, RIGI, EZH2, KIF20A, MTF1, SUPT5H, CDH5, PTEN, RBM5, TOP2B, PHB1, NUCLEOLIN, PRKN, LRRC31, RUVBL2, ZBTB10, SUMO2, WBP4, RNF123, CHMP4B, SUZ12, NR2C2, EIF4A3, SRSF1, TTC27, SNCA, LRRC59, PRC1, EED, RNPS1, EFTUD2, PRPF19, TSC22D1, ECT2, DHX8, SNRNP200, PLEKHA4, ZNHIT2, DDRGK1, OBSL1, CRY2, SIRT7, CMTR1, CHD3, BAG5, SMC1A, SF3A1, PPP1R16B, SNRPC, HIF1A, YWHAG, FOXM1, SNIP1, SMU1, SNRPA, RECQL4, DCUN1D1, HSP90AA1, GRWD1, SMC3, GCFC2, WWP2, PRPF8, XRCC6, SRRM2, PDRG1, RAB4B, SNRPD1, FSAF1, PTGES3, MAGOH, SLC7A6OS, DHX15, HMGB1, CHD4, SART1, SF3B3, BRD4, PSMC2, RUVBL1, MAU2, GPBP1L1, SIRT6, NDN, FANCD2, SKIC8, USP39, IRAK2, CHMP1B, ANKRD55, FUS, CPSF6, NIPBL, BIRC3, DPF3, RPA1, ELP3, EWSR1, AR, KIAA1143, SNRNP40, NTRK1, RBM6, USB1, LSM8, BCAS2, PRPF4, ZBTB46, CUL7, SNRPF, TARDBP, MCM5, FGF11, CUL9, FZR1, METTL14, PIN1, PRPF31, CCDC8, RAB27A, EP300, CDC5L, NEK4, WDR5, AAR2, GNMT, NUDCD2, CHMP4C, RPTOR, KDF1, LMNB1, MCM2, MCC, MEPCE, DDX23, TIRAP, RBM42, RIOK1, UBE2M, PPP5C, U2AF2, WASHC4, ZMYND11, NFX1, HUWE1, VCAM1, SNRPB2, DCPS, FBXO6, KIF23, VIRMA, BRD7, FOXQ1, DUSP2, DHX38, USP37, ATG10, TUBB, SF3B2, ZBTB2, STAG1, TCEA1, ISG15, PLEKHA2, LSM4, FAM50A, TXNL4A, COIL, HNRNPR, STAU1, USP14, BTF3, HSPB1, CAND1, RBM8A, SNRPD3, AGR2, RC3H2, KIF14, FBXW7, CUL5, LUC7L2, BLM, APC, WAPL, SF3B1, METTL3, DUX4, KIN, TAF15, UFL1, YBX1, BPTF, PRKAB1, SPDL1, TUBA1B, FERMT3, PIH1D1, DUSP26, TSSC4, NUPR1, CUL2, POLR2H, USP34, PHF6, SSRP1, LSM2, RBM39, ERG, CPT1A, ZNF746, GRB2, FYN, RNF40, DHX40, MYC, RNF113A, ZC3H18, HDAC5, SF3A3, SNRPN, EAPP, XAB2, CDCA5, PDS5A, TOP1, CIT, CIC, RC3H1, SNRPA1, SNRPB, YEATS2, USP9X, YAP1, FN1, DNAJC17, RNF4, CUL4A, H4C1, LGR4, UBR4, FOXG1, SNRPE, WDR76, RBM33, COPS5, CD2BP2, USP10, HNRNPU, HEXIM1, CREBBP, PRPF3, TRIM28, C9orf78, FBP1, MEGF10, EMD, WWOX, ACTC1, UBE2I, HNRNPC, PTK6, TMPO, SMNDC1, MKI67, DUSP16, TFAP4, RPA3, ATXN3, RANBP2, USP19, ANO7, BRCA1, ZGPAT, CDKN1A, RNF2, BARD1, PRPF6, MED12, ECD, MATR3, AGRN, PINK1, PDCD7, THOC6, SRRM1, SNRPG, RCHY1, WDHD1, RIN3, CDC14A, IRAK1, HNRNPA1, NAA40
Column: 41467_2023_38797_MOESM7_ESM.xlsx-4d_BioGRID_RBP-BIOGRID_SNRNP200
Caption: proteins were identified, many of which were unknown to complex with LIS1 (Supplementary Data **4a**)  Supplementary Data 4

Genes (886): PNN, PRPS1, BARD1, TSR1, MRPS12, TXN2, HEXIM2, U2AF2, RPS7, RPS10, LARP7, WTAP, SIRT6, SYMPK, SMU1, PHB1, FBXW7, GNB2, NIFK, PRPF19, NCBP2, SRPK2, RPL8, VPS4A, PCBP1, ABCF1, SND1, PSIP1, SF3A2, VHL, MTREX, RPF2, RPS27L, OASL, XRN2, DDX41, GPATCH8, DEK, RPL29, CCAR2, RPS3, GTPBP4, FIP1L1, DHX8, SFPQ, KRT18, VCAM1, MRPL18, DOCK8, FAU, MRPS17, ZCRB1, MATR3, NRBP2, DDX17, HDAC2, EEFSEC, NOC4L, TEX10, SGPL1, SPOUT1, MRPL41, PRRC2C, IQGAP1, KIF20A, HNRNPU, GNL2, TEFM, CCNK, RFC4, G3BP2, YTHDC2, TNIP2, RC3H2, RC3H1, CRP, MRPS24, RAI14, SRRM2, UPF2, AKAP8L, EIF2A, MRPL21, ZNF326, DDX20, RBM10, METTL16, MRPL44, MRPS7, GTPBP2, MRPL28, EP300, SCAF4, MRPS27, TXNL4A, PPHLN1, PTCD3, OPTN, DIMT1, FXR1, DNAJB6, RPS17, SDAD1, PLEKHG3, FBL, WBP4, SAMD4B, RSBN1L, METTL14, SRSF5, SKA3, SP7, SNRPC, NSUN2, MRM3, RPLP0, MRPS6, SCAF11, MZT2B, TP53, HNRNPUL2, CUL1, SMN2, HNRNPM, U2AF1, NOP10, EWSR1, EFTUD2, SRSF6, RRP1B, AIFM1, UFL1, UBL4A, NUDT16L1, PURB, CEP78, EXOSC4, PRC1, RPL15, LGALS9, USP9X, RPL31, RELA, DDX18, NOP2, CASP3, APOBEC3B, USP39, SON, CDK5RAP1, PLOD1, TUBAL3, RUVBL1, ZC3HAV1, CPSF6, ISY1, GSK3B, FUS, RECQL4, DBN1, TOLLIP, MRPL10, TOP1, CUL5, THOC3, NKRF, MRPL22, RBM4, SREK1, FZR1, RIT1, SNRPB, SCD, CLASP2, OLA1, SNRPD1, RPS3A, SRSF10, DNAJA3, CDK1, ZNF787, RPS18, RPLP2, YBX1, VIRMA, HNRNPH3, EXOSC1, SF3B4, MPHOSPH6, IFI16, RPL26, COPS6, CLPB, EZH2, CYFIP2, RPL13, PRPF8, LARP4B, LUC7L2, ARHGAP24, H3C1, CUL4A, SF3A3, C8orf33, ALYREF, CSTF1, RPS9, FUBP3, KIF23, SRSF12, POP1, XRCC3, MRPL19, TSLIG3A, HTATSF1, NFX1, TUBA1B, IK, RFC3, RNPS1, THOC2, SHBG, RBM27, SRSF7, TRA2A, LSM1, CDK9, HNRNPDL, RFC5, UPF1, RPL35A, MTHFD1, TMOD3, RPS15A, ARHGAP35, SRSF11, MRPL1, IL7R, TOE1, MRTO4, CEP63, SLC25A6, RPL34, RPSA, MRPS5, RPL37, LIN28B, RPS19, SKIL, DDB1, DNAJA2, TUBA1C, GNL3, HNRNPL, CUL2, KHDRBS1, CUL7, ILF3, KNOP1, RPL10, RTCA, PRPF38A, SNRPD3, TIMM13, EED, CCDC59, MPHOSPH10, SRGAP1, SLFN11, ITFG1, APOBEC3F, NME4, THOC5, DDX5, SNRNP70, LIN28A, RPL18, TRMT10C, PRPF6, SMURF2, MAGOH, CCNT2, PAK1IP1, PABPC1, PABPC4, MRPS23, LSM12, DDX24, MYL12A, EXOSC10, TFAM, RPS26, KRR1, H2AC11, ZKSCAN8, TMA16, RPL23, COPA, SNRNP200, ACAD11, RBM8A, SRRM1, RPL30, STAU1, DKC1, LUC7L3, YBX3, MKRN1, PRMT1, CCDC137, SIRT7, SSB, GRSF1, EIF2S3, EIF6, PURA, RPP30, CFAP20, CPSF7, PUM2, DHX36, RSL1D1, RPL24, SMAD4, RPS2, MRPS14, IGF2BP1, RTCB, SYNCRIP, DAP3, OBSL1, PPIH, RPS23, POLR2L, RRP12, SLBP, RPL36, EIF4A3, CPSF2, CHD4, FRG1, RFC2, SRPK3, MYC, BBX, MOV10, WDR33, SMAD1, HNRNPA1, MRPS25, HSPA5, RPL21, SART1, RO60, MRPS9, ITGA4, CD2BP2, MRPS2, MRPL49, TRA2B, MRPL45, RPS21, ZCCHC3, SPTAN1, NKTR, CASC3, YTHDF3, TUBB3, RPS8, MRPL11, RBMX, WDR12, LSM4, MKRN2, OGT, BTF3, EIF4G1, MEPCE, RPS20, MRPL53, KPNA2, TRMT2A, RPL5, XAB2, LRP1, GTF3C4, MPRIP, LARP1B, RPL37A, BIRC3, GEMIN8, KIN, MYH9, CMTR2, MKI67, BRD4, ATXN2, SNRPE, HNRNPA3, GEMIN7, FOXP1, LSM2, CDKL3, BRIX1, PAIP1, RPUSD3, HNRNPH2, FN1, MRPS21, MSI1, LSG1, RPL4, RBM34, SLTM, CLK2, RPS4X, RPS14, HSD17B12, CSNK2A1, RPL19, RBMXL1, MRPS26, EXOSC6, CSTF3, GAR1, CHLSN, CDK12, SNRPB2, MRPL43, MRPL30, SNIP1, ZNF768, GEMIN5, TPM4, CUL3, NPM1, ZC3H14, C19orf53, TRMT1L, SRSF9, EIF5B, PPP1CC, APOBEC3C, RPL13A, DDX56, SRSF8, ARGLU1, GTPBP10, QKI, FXR2, H3C6, KIF11, LUC7L, NUCLEOLIN, MRPS22, CPSF1, TUBB6, RPS11, RPS27, U2SURP, MRPS35, MRPL40, HNRNPK, HNRNPH1, RBM15B, C7orf25, ACTC1, GCN1, LRRC59, DECR1, SNRPG, MRPL48, CCNF, THRAP3, KIF14, HEXIM1, TPM3, RPL27, RPL3, TARDBP, SCAF1, PUF60, DNAJC9, ARHGAP9, RPS12, WDR82, RPL28, CAAP1, RPL35, RBM42, CALU, GTPBP1, DHX30, RPL17, ARL6IP4, TIAL1, RBM26, CKMT1A, CDC42BPA, HP1BP3, SMAD3, PLEKHA4, ZNF638, CAPRIN1, STRBP, CSNK2B, MRPL13, CCAR1, C1QBP, ARHGAP20, CHMP4C, MRPS28, SRPK1, RPL26L1, BOP1, TGS1, SAP30BP, PPIG, POLR2A, GTF3C2, DGCR8, SRSF4, CEP170, RNPC3, DDX6, CMSS1, PYHIN1, ZC3H18, PRPF3, TRUB2, LARP1, AFG2A, RPS6, MRPS18C, ARHGEF16, MAGOHB, HNRNPF, SMAD5, PRMT5, GSN, CLASRP, NOP56, SNAI1, NR2C2, NCBP3, OAT, MRPL4, GRWD1, THOC7, RPL9, RRP15, MRPS30, P4HA1, RIOK1, MRPS33, HNRNPA0, YAP1, RRS1, NOP14, MRPL38, MRPS15, SNRNP40, CCDC9, MRPS34, YARS2, NAP1L1, PLEKHG7, BMS1, ELOA, EXOSC2, LRRFIP2, EIF2AK2, GTF3C5, PUM1, MRPL16, NAF1, RPLP1, MRPL55, PKP2, DDX23, LYAR, RPL32, SRSF1, FANCI, SERBP1, MRPL50, CRNKL1, EBNA1BP2, MSI2, ZBTB2, MRPL39, IFIT3, MYL6, PGAM5, KRI1, DDX3X, ACOT9, CUL4B, APP, SNRPA, SFSWAP, MAGED2, RACK1, YTHDF1, HNRNPC, MRPL3, HNRNPLL, SNRNP35, PRPF38B, ARHGEF2, USP10, ELAC2, NTRK1, TERF2, PAN2, TIMM50, RBM25, RSRC2, PTRH2, TARS2, PFN2, ELAVL2, PAXBP1, FASTKD2, PRPF31, DDX52, RPS28, PYM1, NUDT21, CALM1, MEX3D, SRP9, RPS13, SRRT, ZC3H8, SMAD2, MRPL51, CCDC124, NXF1, MAP7D1, RPS15, DPF2, ZNF48, DDX1, TOP2A, H1-10, CDC5L, SAP18, RPL36A, HNRNPAB, SAFB, MRPL20, RUNX1, LARP4, DENND4A, KGD4, DHX29, RPL6, SAFB2, PRPF4, XPO1, CSNK2A2, RPL10A, EXOSC5, MSH6, PRPF40A, AKAP8, SNRPF, IFIT2, ERH, BCAS2, MRPL23, MRPL17, SRSF3, METTL3, CDC42, MAZ, PTBP1, CIT, SNW1, MYL1, FTSJ3, RBBP6, KIF2A, ZNF629, CHTOP, RPL22, IGF2BP3, MRPL24, RPL7L1, ZC3H11A, H1-2, YTHDC1, DHX57, MRPS11, TOP2B, MRPS10, RPL7A, SKP1, DRG1, SNRPN, MRPS18B, CCNT1, RCC2, DCUN1D1, ILF2, TBL2, DES, GADD45GIP1, MTDH, MRPL47, RBM3, DIS3L, GEMIN4, AAR2, RBM39, RNF2, ADAR, RPP40, ZC3H4, ZC3H13, GTF3C1, SRRM4, CHD3, DBT, RBM17, ERAL1, TECR, NCBP1, CPSF3, SMN1, CPSF4, PHF5A, PINX1, PRKRA, ASPH, RSRC1, FYTTD1, RASGRF1, MRPS31, RALY, RPL7, CHERP, PHF6, FAR1, FMR1, COPS5, CDK11B, AFG2B, SPTBN2, RNF11, BCLAF1, GTF3C3, AQR, SNRPD2, HNRNPUL1, MRPL54, NOA1, LTV1, FMC1-LUC7L2, G3BP1, RBM15, PAXIP1, ESR2, TAF15, BTRC, EIF2B4, TFB1M, RPS5, GEMIN2, CSTF2, TFIP11, GPATCH4, RARA, ZCCHC8, ACIN1, PIP5K1A, EIF2S1, NOP58, ZNF22, SRSF2, THOC6, SF3B5, IGF2BP2, HNRNPD, YTHDF2, DDX50, LTN1, DDRGK1, RPL12, NIP7, MRPL9, TUBB2B, ECT2, PRP4K, DNAJA1, UBQLN1, KLHL8, SRP14, WWP2, ELAVL1, NELFE, EXOSC7, WDR11, PABPN1, PPAN, SSRP1, MRPL46, CIRBP, MYEF2, SF3B2, SNRPA1, LSM14B, HNRNPA2B1, PWP1, ZRANB2, METTL17, DDX21, RPL27A, KRT8, MAPT, BYSL, RPL36AL, MRPS18A, PLRG1, UPF3B, SMAD9, RBMS1, SNU13, IFIT1, MTERF3, BUB3, PES1, SRBD1, GEMIN6, RFC1, ARIH2, CAND1, STRAP, NKAP, RPS29, MRPL2, MRPL15, MYBBP1A, RPL14, MRPL33, CSDE1, TRIM25, RRP8, RPL18A, MYO6, MYH10, HNRNPR, DDX54, RPL11, SUCLG1, C1orf35, NUPR1, CDC14B, GCDH, POLRMT, IL32, DEPDC1B, RPL23A, RBM28, PRRC2A, SUZ12, RPS16, HDLBP, DHX9, ZC3H15, RPS25, DHX15, MRPS16, ZFR, PRKD2, SLIRP, NONO, PHAX, H4C1, DDX31, RPS24, CLK3, EXOSC9, FAM120A, EIF2S2
Column: 41467_2023_38797_MOESM7_ESM.xlsx-4d_BioGRID_RBP-BIOGRID_SNRNP70
Caption: proteins were identified, many of which were unknown to complex with LIS1 (Supplementary Data **4a**)  Supplementary Data 4

Genes (430): HEXIM1, PLEKHA4, CISD1, EED, AAR2, GEMIN8, TP63, CDC40, SF3B5, CD2BP2, POLR3E, SAFB, APOBEC3C, DIDO1, SRSF10, NSRP1, CHMP4C, TGS1, LYAR, ACE2, SF1, MRPS15, PAF1, CTNNBL1, POLR2E, PRC1, ISY1, MRPL15, SNU13, LUC7L, KLHL8, LEO1, PTCD3, CPSF2, ZC3H11A, PTBP2, PCBP1, CWC22, SUPT16H, AHCYL1, RBMX, CDC73, COPS5, XAB2, RIOK1, SAP18, TERF2IP, CUL4A, SRPK3, MAPK7, SMURF1, MAGOHB, RASGRF2, RAD18, NGB, FN1, SYNCRIP, CUL2, RPL23, HNRNPA2B1, UFL1, SNRPD1, SART1, CRNKL1, RBMY1A1, ESR2, EZH2, RBPMS2, SF3B3, UBC, SART3, ARL6IP4, NCBP3, HNRNPM, RALY, PRPF40A, WDR82, POLR2G, POLDIP3, EFTUD2, PTEN, PCBP2, ACAA2, CSTF2, SSRP1, RBM22, YTHDF1, QKI, MTUS2, CMTR2, MBNL1, SRSF1, RBM6, GIT1, SNIP1, HNRNPUL2, SF3A2, PPHLN1, NCBP2, PPIE, SNRNP200, USP39, POLR2D, RNF2, RBM7, PPP1R8, ADAR, SNRPB2, SRSF4, PRPF4, SMU1, DDX42, SMN1, CWC15, CPLX1, U2AF2, THOC1, PRPF8, ENOX2, NR2C2, H4C1, SRSF11, HNRNPA3, ARIH2, NONO, DHX30, SMNDC1, RBM15, RBM11, POLR2K, THOC5, SKIC8, POLR2B, TCERG1, ZCCHC8, H2AC4, PABPC1, PHB1, EWSR1, MBNL2, DDX17, LSM1, PRPF19, RBM10, HNRNPUL1, RNPS1, HNRNPA1, PNN, GEMIN6, HNRNPL, GEMIN5, ARHGAP23, HNRNPAB, EXOSC8, HNRNPA0, CUL1, TERF2, NXF1, TASOR, DDX39B, THOC6, ZC3H10, TLE5, YARS1, FANCD2, RBM39, SRRT, PPP1CC, IL7R, HNRNPK, KHDRBS3, DDRGK1, NKAP, POLR2L, SMAD5, PLRG1, TNIP2, CDC5L, TRIR, DAZAP1, ALYREF, HNRNPDL, POLR2I, MAPK14, GEMIN4, API5, SNRPD2, ZC3HAV1, CTR9, SRPK2, PHF3, ZC3H14, DDX23, SNRPG, LSM6, CLK2, RBM8A, DDX3X, ACIN1, IGF2BP3, NCBP1, PTBP1, GEMIN2, EEF1A1, TNPO1, SETD2, CUL3, THOC7, H3C1, RBFOX2, SCAND1, AKAP8, LSM2, P4HA1, EIF4A3, NCOA5, IWS1, LENG8, CIRBP, BRD4, SNRPN, FUS, THRAP3, ARHGEF5, SFN, YTHDC1, MATR3, SUGP1, CIT, SNRNP40, DHX8, EEF1B2, PRR3, PRPF3, TRIM27, NTRK1, CHTOP, BIRC3, GABPB1, SF3A1, STRAP, TIPE1, SF3A3, FYTTD1, SFPQ, CUL4B, NUDCD2, NKTR, ILF3, LNX1, SRRM1, BCAS2, TXNL4A, LIN28A, TFIP11, HNRNPD, STAU1, ZFR, PRPF6, TPD52, HNRNPR, CAND1, PQBP1, DDX41, FBXO7, SUPT4H1, FZR1, CPSF1, ZCCHC13, LARP7, GIGYF1, TOP1, VIRMA, ZNF207, IGF2BP1, SF3B4, MAFB, SNRPE, ZFC3H1, IFIT1, PUF60, YLPM1, IK, SUPT5H, ZMAT2, BCLAF1, ELAVL1, CCAR1, DMRTB1, AGMAT, PRP4K, PEG10, ATIC, LUC7L3, POLR2A, GTF2F1, OGT, CUL5, RBBP6, SYF2, HUWE1, LIN28B, MFAP1, SNRPB, RC3H1, MTREX, HNRNPU, PRNP, CFTR, RC3H2, TRA2A, EP300, RBM4B, SNRPF, SRRM2, PRKDC, FUBP1, RBMY1F, PAXBP1, BAG4, MRPS10, SCAF11, TAF15, CUL7, KIN, SNRPA1, MYT1L, SUPT6H, ZC3H4, CDK2, MRPS9, HNRNPH3, ZNF638, CPSF7, TIAL1, CAAP1, IFIT2, PRPF31, DAPK1, RSRC1, SRSF8, WDR33, HNRNPC, MYC, DDX21, NUP42, TRA2B, RBMY1J, TRIM24, KHDRBS1, TOX4, SNRNP70, SF3B2, SYMPK, SRPK1, RPRD1B, DHX15, RBM3, ERH, POLR2J, SLTM, LSM7, CCNF, PPIL1, SRSF9, BUD31, ZNF830, SCAF4, RPRD2, PCBP3, RBM42, MRPS23, SDCBP, TADA2A, HNRNPLL, DDX20, SF3B1, SUZ12, ZNF318, PCF11, DDIT4L, MAGOH, NBR1, CDKN2A, OTX2, IFIT3, ZNF326, LSM4, SNW1, RBM25, CFL1, SNRPA, CCDC12, METTL13, MAST2, IARS2, XPO1, TIMM13, RASAL3, TOP3B, AQR, DDX5, HCFC1, NUPR1, TST, DHX9, SON, POLR2C, OBSL1, YTHDF3, SNRPC, PPP1R10, WBP4, SF3B6, SAFB2, ILF2, SNRPD3, PPIG, FIP1L1, CTSL, DDX39A, PABPN1, ZNF346, ZC3H18, PPWD1, NDUFAF3, CRTAP, TOE1, CSTF1, LHX4
Column: 41467_2023_38797_MOESM7_ESM.xlsx-4d_BioGRID_RBP-BIOGRID_SNRPA
Caption: proteins were identified, many of which were unknown to complex with LIS1 (Supplementary Data **4a**)  Supplementary Data 4

Genes (236): UTP23, DUSP5, PRPF19, ZC3H18, DCAF4L1, DDX5, PPP4R2, SNRPE, PAXBP1, DDRGK1, HNF1A, PSMA6, SMN1, PSAP, XRCC6, CHMP4C, ZNF346, SNRPD2, S100A16, CCDC12, UFL1, ACTC1, SMARCC2, RIBC2, SF3B3, SF3A2, TRIM14, SF3B1, SRSF7, ZGPAT, PHB1, ING3, SF3B5, KRAS, PICK1, RC3H2, KDM4D, MINDY4, SNRPN, IFIT3, VCAM1, PTEN, KRR1, NR2C2, XPO1, SART1, SF3B2, SRRM2, ACIN1, RPS10, CD2BP2, RB1CC1, RAD18, RBM17, ESS2, PLRG1, EED, PLEKHA4, UCHL5, RBM5, RBM22, MCM7, GEMIN5, PHAX, CHD4, IFIT2, CHD3, SNRNP27, SNAI1, SNRPB, DCTN2, HNRNPM, ISY1-RAB43, SFPQ, HNRNPCL1, NCBP1, SNRPA1, PRPF31, AAR2, SF3B6, CDC73, RPS19, SNRPC, XAB2, RBM25, PSMB5, VTN, TAF15, H1-4, TP53, PNN, HUWE1, LAMP2, DCPS, CCDC97, SYF2, RBM14, TCERG1, H4C1, CDC5L, GCFC2, TPR, SREK1, AQR, SF3A3, TCF7L2, OBSL1, CWF19L1, GTF3C1, DNM1, EGFR, STAMBPL1, UPF3B, IKZF1, ZNF276, PSMB3, ESR2, ELL, BUD31, SF3A1, HNRNPU, WDR5, BIRC3, TFIP11, EFTUD2, RNPS1, CYLD, PRPF6, DYNC1H1, U2SURP, PPP4R3A, SRP9, MOV10, NUDCD2, FZR1, CRNKL1, PIH1D1, THRAP3, RPS5, ZBTB1, LSM2, RC3H1, CDC40, SRSF1, EP300, PSMA2, H3C6, SNRNP70, STOM, IFIT1, GPATCH11, ICE2, GPATCH8, MCM2, PRPF4, RANBP2, PRP4K, PSMA7, SSB, SNRPD3, CWC15, SYNCRIP, ITFG1, PRPF3, ICAM1, TOMM22, EEF1G, POU5F1, VASN, SUZ12, CWF19L2, EMSY, TARDBP, H1-6, SNRPA, TOP1, BAP1, HEXIM1, SNUPN, SNIP1, ICE1, LARP7, NUDT16L1, DDX46, U2AF1, REST, PHF5A, METTL18, TGS1, PPIE, SF3B4, NEIL3, ITGA4, POLR2D, SLFN11, CHERP, IGSF8, SNRNP200, HTATSF1, SUGP1, SNRPD1, PRPF8, MEPCE, PRKRIP1, DHX15, NPC1, RIOK1, CUL7, SRP14, ISY1, MAP4K2, SNRPG, COIL, SLC4A1AP, SNRPF, RPS9, RECQL4, SNW1, FOXA1, SMURF1, MYC, PRPF40A, SRRM1, YBX1, CUL3, HSPA8, SNRPB2, IFI16, ZC3H14, KLHL8, PSMA5, RBM39, U2AF2, FUS, ARGLU1, TOE1
Column: 41467_2023_38797_MOESM7_ESM.xlsx-4d_BioGRID_RBP-BIOGRID_SNRPA1
Caption: proteins were identified, many of which were unknown to complex with LIS1 (Supplementary Data **4a**)  Supplementary Data 4

Genes (437): PRMT5, SETD2, OBSL1, ZC3H11A, ZBTB2, SP3, GEMIN2, PRP4K, NUDCD2, PFDN5, SNRPA1, SKIC8, SNRNP200, SYMPK, MRPS22, SRSF4, POLR2E, LSM1, SKIC2, KIF20A, SNRPG, PRKN, KHDRBS1, CPSF6, PQBP1, ZCRB1, EXOSC8, U2SURP, MAPK14, BIRC3, KHK, MAGOH, RIOK1, SRRT, RPA2, TOX4, SCARB2, ZNF318, SLC4A1AP, ZC3H18, ZMAT2, FN1, SNRPN, TUBB, POLDIP3, FHL3, YES1, DDX17, OOEP, PSMA3, CACYBP, LSM4, CDC73, PHB1, RPA1, TTC33, HNRNPDL, METTL3, IGF2BP3, DPP8, HNRNPR, EPB41L3, PRMT7, PRPF4, SNRPA, SNRPE, THRAP3, SF3B1, NKAP, THOC7, YAP1, COIL, POLR2C, TOP3B, CIC, TSSC4, CUL4B, HEXIM1, PRPF31, EAPP, NUPR1, CUL2, EGFR, HNRNPD, AAR2, RBM39, RAB5A, SF3B3, SSB, CD81, NCBP1, SUGP1, HNRNPAB, ESR2, UBQLN2, WBP4, LARP7, SUPT6H, EWSR1, LSM11, SRPK3, RPA3, LSM6, PPIL1, DAB1, MDC1, PRPF19, WWP2, THOC6, HNRNPA2B1, GEMIN8, CPSF1, RFX6, PRPS2, AKAP8, SNRNP70, NKTR, HNRNPUL2, PLEKHB2, SF3B6, ZC3H14, IK, GPATCH11, TRAF4, CDKN2A, IFIT1, SF3A2, CAAP1, SKAP2, ERG28, BAG4, SAFB, RPRD2, ANKZF1, ILF3, KRT34, COG6, BARD1, IFIT3, KIN, PRR20D, RALY, PHF3, PRR20C, SF3B5, PRR20A, POLR2L, TCERG1, YLPM1, TRIM25, ARIH2, SRPK1, SPAG8, KRT31, TRA2B, HCFC1, GPATCH1, KRTAP19-1, ANLN, DDRGK1, SERTAD3, SCAF11, HTATSF1, MINK1, CLNS1A, PRAME, CYSRT1, PPP1R10, POLR2B, YTHDC1, PRR20B, CCAR1, BRD4, PAF1, KRTAP6-1, PDCD7, RNPC3, RBM42, PHAX, HNRNPC, LIN28A, CUL5, CREM, KRTAP6-2, SRRM1, MFAP1, HEY1, LEO1, SUPT5H, PARD3B, CSTF1, LSM8, KRTAP6-3, SS18L1, UPF1, PPWD1, CWC15, CUL1, KIF23, ARL6IP4, KRTAP19-6, DIDO1, PAN2, FYRD1, ERH, NLRP3, PPIL2, CUL3, STAU1, VIRMA, RPS6KB2, NCBP2, CUL7, CHD3, PPP1R8, KIF14, SNRNP25, CCDC97, SF3A3, SMN2, ACIN1, ZGPAT, FZR1, SNRPD1, SMN1, AIRE, GEMIN4, CRBN, AKAP7, KRT40, ZCCHC8, RECQL4, DNAJC8, SON, COA7, HOXA1, CIT, RBM25, PRR22, TXNL4A, PCNP, SART1, SRSF9, ICAM1, HNRNPA1, ISY1, GEMIN5, CDC40, DDX20, ILF2, TAF15, SNIP1, UBXN11, HUWE1, TGS1, POLR2K, RBMX, PHF5A, MAGI2, ZFR, STRAP, WDR77, SNRPC, SNAI1, SNU13, DDX42, HNRNPL, MACF1, LSM5, RPRD1B, SRPK2, LRRK2, SLC7A6OS, LSM3, PTCD3, CCDC12, NR2C2, INCA1, BCAS2, HNRNPM, IGF2BP1, GCFC2, CTR9, ZRSR2, CRNKL1, THOC5, DHX35, GIGYF1, HNRNPA3, RNPS1, IGSF8, PPP4R3A, SNAPC1, COPRS, API5, OIP5, DMRTB1, SF3B4, FUS, CWF19L1, SF3B2, DDX5, SNW1, HNRNPU, TUT1, SF3A1, RBM22, USP9X, GRWD1, EFTUD2, PRPF40A, SCAF4, AQR, PNN, SART3, HNRNPA0, BANP, SMNDC1, DDX39A, SRSF1, DHX8, MEPCE, NCBP3, COPS5, PRR20E, SMURF1, UBE2M, PNMA1, SAP18, ZNF638, CSTF2, ZNF143, FARP1, EIF4A3, LSM2, ZNF326, USP54, RBBP6, DDX39B, POLR2A, NCS1, SNRPF, PLRG1, TRIM28, XAB2, SNRNP35, CALCOCO2, PRPF6, PRC1, TRIM23, DDX23, UBA2, RBM8A, TOE1, IFIT2, ALYREF, IL7R, PABPN1, PPIE, PPP2R1A, SYNCRIP, DCUN1D1, CDC5L, CHERP, TASOR, L3MBTL3, SAFB2, SNRNP40, SNRPD3, LUC7L3, ELAVL1, CWF19L2, BTF3, DHX9, SRRM2, PAXBP1, CPSF7, CTNNBL1, WDR82, ASCC2, DDX41, RIGI, UFL1, GOLGA2, ADAR, SYF2, SNRNP48, CEP55, TFIP11, PRPF3, GFI1B, SMU1, CAND1, AKAP9, C16orf46, CHTOP, NOS2, PRPF8, USP39, DYNC1H1, CMTR2, SNUPN, RBPMS, ZNF830, METTL14, PPIH, RSRC1, CD2BP2, DHX15, FNBP4, NANOG, UBE2A, SNRPD2, SNRPB, RBM12, P4HA1, MBD3L1, CUL4A, MRPS9, FAM168B, THOC1, CHMP4B, BCLAF1, POLR2J, ZC3H4, CHMP4C, LGALS1, FANCD2, ITFG1, FUBP1, LSM7, WDR5, PPIG, HNRNPH1, NCOA5, SNRPB2, GEMIN6
Column: 41467_2023_38797_MOESM7_ESM.xlsx-4d_BioGRID_RBP-BIOGRID_SNRPB; 41467_2023_38797_MOESM7_ESM.xlsx-4d_BioGRID_RBP-BIOGRID_SNRPD1
Caption: proteins were identified, many of which were unknown to complex with LIS1 (Supplementary Data **4a**)  Supplementary Data 4

Genes (270): PHB1, TFIP11, WDR5, ZBTB38, SF3B5, SAP18, SNRPF, PLRG1, NCSTN, SRSF1, BIRC3, LUC7L, CPSF6, GRB2, SNRNP25, FN1, CD2BP2, LSM1, WDR77, CAND1, SNRPB, SRRT, EWSR1, CINP, DDRGK1, ESR2, TTC33, ZC3H18, SMN1, USP39, MTREX, SRP14, SNRNP200, PAFAH1B1, SF3B2, RBM17, ZBTB2, PRPF4, GEMIN6, SUPT16H, FANCD2, VCAM1, ZGPAT, OPTN, SFPQ, RIGI, SRRM1, DOK2, SNRNP40, PRPF6, FZR1, H3C6, YWHAH, SNRNP70, SNRPD3, MAP4K2, CHD4, MYC, CDC5L, PPP4R2, ABCC6, GAR1, CUL7, SPANXN2, UFL1, GEMIN2, LSM7, KRAS, MEPCE, ZRSR2, PPP4R3A, SNRPN, DNAJC8, TUT1, SF3A1, TOP1, PARD3B, NR2C2, SRRM2, KIF14, CLNS1A, CAPZB, PPP1CC, MCM2, SNRPE, PRP4K, UBR5, IFIT3, SNRNP35, GEMIN7, SNRPG, CUL1, ELK4, NKTR, CRNKL1, EZH2, HTATSF1, MAPRE1, SF3B4, SART1, TXNL4A, THRAP3, STRAP, GEMIN5, RIT1, CHD3, PIH1D1, PRPF31, NPM1, CDK9, EIF4A3, UBE2M, COPS5, HSPA8, WWOX, OS9, NEK4, RBM14, YBX1, AMOTL2, SRP9, NUDCD2, NHLRC2, TRA2B, COIL, CHMP5, BTF3, METTL14, POLR2A, IFIT2, SF3B6, RBM45, NGB, CCNF, STAU1, GEMIN8, SNRNP48, SSB, RBM42, PTPN1, TRIM14, RIPK1, TMPO, U2AF1, SUGP1, CIT, BRD2, AGR2, SBF2, RC3H1, NCDN, WWP2, LSM5, RO60, PRDM7, PFN2, SART3, SUZ12, DHX8, SNW1, RNF2, EAPP, FYN, RC3H2, PCNP, RBM39, PRPF3, IFIT1, SSRP1, SNU13, PSME3, EGFR, CCDC97, SNRPC, SF3B3, H4C1, SMURF1, DHX15, CUL4B, KAT5, PPIH, SMN2, CRLF3, SRPK1, CMTR2, GEMIN4, SF3A2, EFTUD2, CDK2, NCBP1, TSSC4, AKAP7, TGS1, LARP7, CYLD, RNF213, SETD4, IL7R, ALYREF, RCHY1, SNRPA, ITFG1, PLEKHA4, HDAC4, GPATCH11, DCPS, P4HA1, RNPC3, LSM6, EEF1G, KDM4A, UBL4A, RECQL4, SNRPB2, SNIP1, ITGA4, PHF5A, ARIH2, ERICH1, HNRNPA1, KIF23, H2BC9, SNRPD2, PRPF19, CTNNB1, DDX42, TAF15, CUL3, RIOK1, SLC4A1AP, ZCRB1, SNRPA1, MAGOH, EED, FUS, SKIC8, LSM4, SNRPD1, PAN2, DDX5, LSM3, CUL5, ARRB2, SNAI1, SF3A3, LUC7L2, LUC7L3, AAR2, METTL18, CUL2, LSM2, PCBP1, SF3B1, LMNA, ATXN3, PRPF8, DDX20, NUCLEOLIN, PPIE, KDM4D, UNC93B1, DDX23, ZCCHC10, PNN, CEP70, DCUN1D1, ECD, PRKCZ, EN1, HEXIM1
Column: 41467_2023_38797_MOESM7_ESM.xlsx-4d_BioGRID_RBP-BIOGRID_SNRPD2
Caption: proteins were identified, many of which were unknown to complex with LIS1 (Supplementary Data **4a**)  Supplementary Data 4

Genes (371): MEP1A, TADA2A, SNRPD1, PAIP1, FGF11, HNRNPA1, YWHAE, THOC6, YBX1, TERF2, HMGB1, PRC1, MYC, DHPS, MDK, DNAJA1, EN1, JAK3, PYM1, IFI16, SRSF6, CDK9, SARNP, UNK, SLU7, STYX, ZC3H18, RBMX, CALR3, TTC14, RC3H1, MINDY4, LARP4B, HSPA1A, MRPL12, ZCCHC10, RIPK1, EAPP, ATG5, NKAP, SAP18, CDK2AP1, SRSF3, RNPS1, OSBPL10, PRPF40A, GSK3A, PRKN, PIN1, EEF1A2, PRPF3, NUAK1, CSNK2A1, XRN1, UFL1, EPPK1, BARD1, HINFP, AIRE, APP, BIRC3, COPS5, DENND2D, MINK1, C1orf35, CUL7, SF3B2, SSRP1, NFX1, PRPF40B, BRD3, USP42, POLR2C, EPB41L3, GSPT2, ACTC1, EED, MATN2, CCT5, ELAVL2, PFKFB2, HDAC2, SNRPD2, DNAJC25, PRP4K, SUMO2, GRK5, PRPF8, NOG, EDA, RPS19, ZCCHC17, AKAP17A, ZMYND11, PAGE4, ARRB2, HDAC11, BAG2, NDUFA7, CALCOCO2, RASSF10, ILF3, SPTBN1, FZR1, SRSF7, PABPC5, HSPD1, TUBA4A, DDX1, LUC7L2, SRSF11, NONO, WDR76, RNGTT, TRIM26, PPP1CC, TERF2IP, OBSL1, SF3B4, XRCC6, SNRNP70, NR2C2, NTRK1, MAGOH, GATA4, RNF151, HNRNPC, RIGI, KIF14, LMNA, EFTUD2, LUC7L, FBL, SRSF1, U2AF2, KIF20A, CHMP4B, U2AF1, RPS3A, PRPF6, SNRPC, SYNCRIP, SQSTM1, DHX8, SBDS, PLEKHA4, SF3B3, YWHAH, PPIE, CLK1, DNAJC1, KIF23, MAPRE1, HNRNPH1, CUL3, CBX3, RBM39, NFKBIL1, TGFB1, TOP1, CDC73, HNRNPF, CD2BP2, DNAJC8, HNRNPA3, EEF1D, TRA2A, PRPF19, HNRNPL, PRNP, RPL6, CDK12, SCP2, SF3B1, ARRB1, ABCE1, ANLN, EPB41L2, RAD18, SRPK2, SNRPF, BRD9, PES1, DDRGK1, CTNNB1, PPM1G, HSPB1, SMARCC1, RNF4, EEF1A1, SRPK3, EGFR, BAZ1B, RTF1, PIP4K2A, SNRPD3, VCP, SIRT7, PUF60, PTPN4, ECT2, SULF2, NHLRC2, BMP4, ALYREF, H4C1, PAN2, FAM9A, RPL22, BRD7, ELAVL1, ETV3, TRIP4, ADA2, NDN, DDX41, CPSF6, BCAS2, ESR1, ISY1, CLK4, HNRNPU, LMNB1, YAP1, API5, SRPK1, SF3A2, DHX9, EIF3F, TJP2, DDX39B, EIF4A1, ILK, RPL10, MBD3, RBM25, CDK2, SF3A1, H3C6, EPB41L1, YWHAG, EIF3I, RBBP4, CAMKV, AAR2, SNW1, SART1, PSMC5, EP300, CMTR1, PDHB, H2BC21, FLNA, SFPQ, HDAC6, SOX15, DAXX, HNRNPM, MTA2, RSBN1L, SRSF4, NEK4, HSPA5, SRRM2, BTF3, DDX21, HNRNPUL2, DHX16, MTX2, RPS2, ZRANB2, MYL6, MCM6, PYHIN1, SRRM1, SLFN11, PIH1D1, PABPC1, RBBP6, EEF1B2, GTF2I, CLK2, MRPS6, DDX5, EIF3H, SNIP1, RPS7, EIF3B, CIT, HNRNPH3, ESR2, ABCF3, STAG2, LYN, YWHAB, NKAPD1, PINK1, EIF4A3, PAXIP1, NUP50, ILF2, NKX2-5, MRPS23, DYNC1I2, ATOH1, DHX15, MYO6, SRSF5, SNRPB2, SH3KBP1, VIRMA, SRP14, POLR1G, PPP4R2, PNN, NUPR1, PSMC4, TNIP2, CAND1, SON, UTP14A, SNRPB, KRAS, WWP2, SUB1, NF2, GTF3C6, PSMC1, RUVBL2, DDX23, HNRNPK, CUL4B, DBT, SF3B5, XAGE1B, CYLD, CDC5L, CHCHD1, DDX3X, PTPN3, DDX50, PPP4C, LYAR, HNRNPA2B1, ACIN1, VIM, PPIL1, IQGAP1, FANCD2, SNRPA1, PLEC, BAK1, RPL7A, CLK3, ACO2, RBM7, RBM8A, HSPA8, RPS5, SNRNP200, SNRPA, TMPO, CHD4, RPS13, DNAJC17, DNAJC28, SFN, RNF31, SREK1IP1, FIP1L1, CFAP20
Column: 41467_2023_38797_MOESM7_ESM.xlsx-4d_BioGRID_RBP-BIOGRID_SRRM2
Caption: proteins were identified, many of which were unknown to complex with LIS1 (Supplementary Data **4a**)  Supplementary Data 4

Genes (458): CIRSR, MRPS11, CLK2, PRKN, BIRC3, RPS24, ZRSR2, WDR5, PUF60, TOMM20, RPL8, ZCCHC3, UTP18, TRAF3IP2, TP53, AATF, MOV10, RPL5, BARD1, UBR5, ZNF746, CHCHD1, TENT4B, CCNF, NUP42, IMP3, GSK3A, RPL15, MATR3, MRPS5, SPATS2L, DDX5, DHX8, HACL2, LTV1, SRSF6, EMC2, SURF6, SRPK1, LARP1B, MAGEB2, TRAF2, SNRNP200, RNPS1, YWHAE, FAM120A, COPS5, TRA2A, PRPF8, SCAF1, METTL14, CIT, EPB41L5, PABPC5, FBXO6, BRD4, H1-4, THOC1, ZBTB24, DDX54, RSBN1, ZC3H8, HNRNPH3, RPL4, RBM28, TMEM43, NOL10, AKAP17A, SFN, WDR18, NOL12, MRPS24, LARP4B, PPP1CC, RNF2, FAF1, RIT1, RIOK1, DDX24, DKC1, ZNF16, DDRGK1, CASC3, SUB1, NELFCD, U2AF1, PAK1IP1, VTN, RC3H1, NDN, NHERF1, CDK12, RPS10, SREK1, RPS15, UTP14A, FABP5, NSA2, NOP53, FBXW7, DHX57, HJURP, SRSF3, NLRP7, IGBP1, SMURF1, DYRK1A, SAP18, HIPK3, SPRTN, DDX27, RPL3, SRSF4, NFX1, ESR1, CHD3, RPL17, DDX31, EBNA1BP2, NUCLEOLIN, RPL19, SNRPA, RRP15, ARGLU1, THAP12, LMNA, SCAF11, RSL24D1, SNRPA1, TRAF5, UTP3, SNW1, CUL7, NOC3L, SNAP23, LUC7L2, EGFR, RC3H2, DHX30, MPG, TNIP2, CDC5L, CDC42, NEK4, SNRPB, LIN28A, RPL26L1, YBX1, TNPO3, YWHAG, TOP1, NPM1, H2AC21, MAP7, ANKRD27, ZNF22, SNRPF, FN1, EED, CUL3, AHCYL1, YWHAQ, SF3A1, GCN1, EWSR1, NKAPD1, RPLP0, CDX1, SRPK3, CUL4B, SNIP1, PINX1, DDX17, RPF1, BRD3, CLK3, BAG1, LIN28B, NTRK1, BRCA1, MAGOH, HNRNPA0, DHX36, SMARCA5, RRS1, SURF4, TSR1, PABPC1, TRIM28, SLC30A5, HNRNPF, HUWE1, NXF1, ZC3H3, MDC1, TDRKH, GPATCH4, NUPR1, FUS, ABT1, RPS19, WWP2, NOP10, UFL1, HNRNPM, LARP7, ZBTB1, RPS6KB2, HNRNPK, SRSF12, MRPS21, YBX3, FZR1, CHMP4B, EFTUD2, TRIP12, CCDC86, ZFP91, IFI16, RRP8, GRK5, PRKRA, RPL7L1, ZNF512, ISG15, FAM111A, PAIP2B, CPSF7, ZNF668, NCSTN, RBMXL1, TP53BP1, RRP1B, ARG1, NR3C1, PHAX, TCERG1, CHLSN, ALYREF, LUZP4, KDM4A, TRIM55, APP, SRRM2, HMGB1, PTPN6, HNRNPC, DUSP5, MRPS15, TRA2B, RECQL4, SLC30A1, ECT2, HNRNPU, KIF23, DIDO1, ACACA, ZC3HAV1, PSIP1, HNRNPA1, ZC3H18, MPHOSPH10, SNRPC, SLC12A2, ADARB1, RPL36, POP1, GNAI2, KIF20A, H1-1, TADA2A, MRPS9, PHB1, CTCF, HNRNPH1, DDX10, RBMX2, H4C1, HNRNPR, CHD4, CMBL, SMU1, MRPS18C, ZMYND11, THRAP3, RPS27A, NOP16, SON, BRD7, MYC, SRSF2, FBP1, PRP4K, LNX1, KRAS, C1QBP, SRPK2, GNL2, RCHY1, ANLN, GTPBP4, SF3B1, NR2C2, HDAC5, UBC, ARIH2, SNAI1, ANKRD39, NGDN, EZH2, KNOP1, STAU2, CCDC137, XBP1, PUM3, SRSF1, CDC14A, USP15, RNF31, RBM34, TMPO, XPO1, CUL1, NELFB, IK, DHX9, PRSS3, NIPSNAP2, NIFK, SSR1, MRPS35, SCYL1, SATB1, PPAN-P2RY11, SHMT2, ZNF574, PIK3R1, LARP4, DDX50, SRSF5, MTF1, CACNA1A, HABP4, MRPS7, SNRPD2, CPSF6, NMNAT1, HNRNPDL, BCL10, NAT10, LARP1, PLEKHA4, KCTD5, SRSF7, H1-5, REST, ARID3A, U2AF2, YBX2, SF3A2, AIRE, WDR76, PAN2, NOA1, ZNF326, PAGE4, H2AC11, BTF3, TRMT112, SRRM1, ZNF48, CAPZB, PIAS1, RBM14, NKRF, SART1, UBE2I, UBB, CCDC59, SRP68, FCF1, LUC7L3, YWHAH, CDK6, MRPS14, CAND1, FTSJ3, HDGF, SNRNP70, CD2BP2, UPF1, REXO4, DHX15, STAU1, OBSL1, SYNCRIP, XRN2, PHGDH, USP39, MAP4K2, RPF2, GLYR1, PPIG, SUZ12, ELAVL2, ZBTB11, RPL32, IMP4, PRC1, SRSF10, HSPA8, KRR1, MAK16, CXCL1, PPARG, C1orf35, RPL7A, SMARCAD1, EIF4A3, RBM39, NUDCD2, MECOM, SRSF9, KRI1, TPMT, CDK13, RPL18A, H1-6, NELFE, VASN, CYLD, DDX56, LYAR, ELAVL1, EP300, EPB41L4B, SRSF11, NELFA, RPLP2, PTCD3, H2BC3, PAXIP1, LUC7L, SH3KBP1, SF3B3, MEPCE, RPTOR, KIF14, CLK1, PRRC2C, CMTR1, RPS3, TAF15, SLC50A1, PRPF19, GSPT2, PRPF4, CUL2
Column: 41467_2023_38797_MOESM7_ESM.xlsx-4d_BioGRID_RBP-BIOGRID_SRSF1
Caption: proteins were identified, many of which were unknown to complex with LIS1 (Supplementary Data **4a**)  Supplementary Data 4

Paper: PMC10244377 (part 6 of 7)
